Paper: PMC10829397
Source: Rummagene, which extracts columns of genes from supplementary tables. Genes are given as human symbols even where the study used another organism, and not in the table's order.

Column: 12951_2024_2310_MOESM1_ESM.docx-1-Gene
Genes (6): GAPDH IL10 IL4 IL6 RUNX2 SPP1
